Paper: PMC9349305
Source: Rummagene, which extracts columns of genes from supplementary tables. Genes are given as human symbols even where the study used another organism, and not in the table's order.

Column: 296_2022_Article_5148.nxml--Gene
Caption: There was an association between the T allele at rs**1**  Association between comorbidities and lead SNPsGCKRslc2a9ABCG2ADH1BSLC22A11SLC2A9
Genes (5): SLC22A11 GCKR ADH1B ABCG2 SLC2A9
